Paper: PMC7551269
Source: Rummagene, which extracts columns of genes from supplementary tables. Genes are given as human symbols even where the study used another organism, and not in the table's order.

Column: or-44-05-2198.nxml--Gene
Caption: cells is important for malignant transformation. A summary of each gene is shown in **Table IV**  Suppression of genes associated with cell-cell and cell-matrix adhesion by hsa-miR-913a-5p and hsa-miR-551b-5pACTN1PRKCBCCND1THBS1CAPN2CAV1LAMB3JUNROCK1FLNBPARD3MLLT4PPP2R1BCREBBP
Genes (14): ACTN1, AFDN, CAPN2, CAV1, CCND1, CREBBP, FLNB, JUN, LAMB3, PARD3, PPP2R1B, PRKCB, ROCK1, THBS1
